Paper: PMC5964322 (part 1 of 2)
Source: Rummagene, which extracts columns of genes from supplementary tables. Genes are given as human symbols even where the study used another organism, and not in the table's order.

Column: 41467_2018_3681_MOESM5_ESM.xlsx-miR-128_target_mRNA_predicitons-Unnamed_1
Caption: Encyclopedia of Genes and Genome (KEGG) pathway analyses to deduce functional information from the ARPP**2**  Supplementary Data 2(XLSX 41 kb)
Genes (1203): SIK1 MED12L NAV3 WEE1 ARHGAP32 PPFIA2 SOWAHA VASH2 BEND4 EBF3 UGCG MBLAC2 AGPAT3 MARCHF8 GATA6 TNR UNC13C SPINDOC PLXND1 SHISA6 VWDE MPPED2 CKAP4 AP5M1 PELI2 GFPT2 FBXO33 SPG21 NACC2 PTPRB ZNF385D ZBTB42 KAT7 DIRAS2 AFAP1 PALM2AKAP2 APLNR KCNK2 HECTD1 DPYSL5 RNF144A NAV2 AGO2 TGOLN2 MAN2A1 HOXB8 MSI1 RASD2 HOXA10 BRSK1 TMSB10 KDM3A THOC1 SCN1A TRAF3 BACE1 JADE2 CRP RALGAPA2 BLOC1S5 GNS PHLPP2 RRAS GPD2 XCR1 MCF2L TPD52L2 ARX SLC39A10 BZW1 BLTP1 HNF4G SLC39A11 ENAH FKBP14 MET RREB1 MANEAL KLHL31 F3 ANK2 SBNO1 SEMA6D PCM1 SS18 DENND5B FRMPD3 MLLT10 TRIM67 PHB1 PARD6B AK4 CHST1 WNK3 SHOC2 NSD1 PELI3 ABCA12 LIFR BEND3 GCC1 STAB2 GPAM CACNG2 GMPS FAAP100 HBEGF FAXC ZNF385A PCDH9 PER2 ADGRA3 MIER3 ZHX1 SAMD12 ZMYM4 HOXA13 PEDS1 FUBP3 HSPD1 MDFI AFF4 PAX9 N4BP1 TGFBR1 CECR2 GPR174 SFMBT2 IRS1 MED13L PMF1-BGLAP RSBN1L LMNB1 SUZ12 STK24 TRABD RASA2 HGF PSME3IP1 CNNM2 SPATA2 MED14 EPB41L2 EIF2S2 NPEPPS HUNK ISL1 ZNF784 FCHSD1 COL3A1 NLN CBFB MFHAS1 HOXA5 LMBR1L ABHD5 APBA2 IKZF2 KLHL18 TMEM25 GREM1 STK32B ZBTB3 RBP2 NR1D2 ZKSCAN2 ONECUT3 ERG RO60 PTCHD4 FBXO30 RFX3 PDK1 GRB2 EEPD1 ADCY6 TMEM248 WSB1 CALN1 CSRNP1 QKI PITHD1 TAOK1 PLAA TMEM178B ACOT11 PPIG TNRC6B KCNK12 FAM13A CCDC71 NPTX2 PLK2 LONRF1 PTGFRN NUP210 GATA2 FURIN DGKI PIK3R1 IRS4 RGPD4 CCDC88A TMEM91 DCUN1D4 TRIP4 HIC1 DCBLD2 GRIK3 SAMD9L ZBTB39 MNT ACVR1C VGLL3 TGFBR3 CDH11 DVL2 ZFHX4 PLPPR1 SORL1 OPA1 GPR61 NFE2L2 TAF3 LIMK1 SLC7A11 SRSF1 DKK2 NMRK1 IKZF5 COMMD3-BMI1 PXN ALDH4A1 ITSN2 VAT1L NKX3-2 ADGRD1 GABRB1 RAB20 INSM1 SLC7A14 NTN1 NEUROD4 RET ALG9 CCDC149 TBC1D22B DOT1L CCM2 RXRA SET OSBPL10 SNAI1 LRAT MPP2 REPS1 ELAVL2 NFAT5 PGM2L1 UBXN7 FOXB1 CA12 HIVEP3 NCOA1 PAX6 MAPK1 JMJD1C HAO1 CPD FNDC4 PITPNM2 RARA HAPLN1 SMG1 BHLHE41 ATP10B PTPN4 SERTAD2 PEAK1 RELN STOX2 MVB12B LPCAT1 CPEB3 ITGA2 GABBR2 NRK SALL4 POM121C SAMTOR GOLGA6C STEAP3 CTDSPL2 GRAMD2A BMP3 THRB ARB2A KPNA3 RNPEPL1 ARHGEF11 HSD17B8 FZD3 CDH24 THAP1 ADCY3 GNB5 FOXP2 RAB4A MBOAT2 ASAP1 PURA LRP6 SIPA1L3 RAB33B ELMO1 UBE2K ULK1 GSPT2 LAPTM4B SEMA6A C19orf81 HNRNPF KAT6A RGL2 PHGDH CPEB4 ZBTB37 THAP11 KIRREL1 RCOR3 PPARG WNT3A TMEM120B NCS1 MOSPD3 BBX UPF1 SLC26A11 EPB41L4A SLK ARHGEF37 FIGN DLK1 NALF2 DIDO1 SYT2 PACS1 PRELID2 SLCO3A1 ROBO1 CCDC85C RPL36A-HNRNPH2 TSTD2 GOLGA6B SRP72 GCC2 NRXN1 EPHB2 MME CCNK KIF3A NREP XPR1 C2CD2 ADCY2 PLPP3 EDEM3 CLCN3 CA7 PAIP2 DMBX1 EPB41L1 ARF3 CLPP PDHX DCUN1D1 BAK1 PNRC2 PCDH1 SMURF2 LMX1B SMPD3 BMP2K EYA1 DNAJB1 TMEM229A IPO7 TRERF1 SMIM17 SLC35F1 MICU3 PKIA PLAGL1 SLC22A23 SLC10A7 ADAMTS5 ZEB1 UBE2NL KPNA5 FAM222A TLX1 COL27A1 SLC38A4 GCNT2 CNN3 SLIT1 MUC19 ZNF638 TMEM132E ARID1B BEX3 CHIC1 SPTY2D1 CSDC2 SYT1 SETD7 GALNT5 SFRP1 EFNA2 NCOA7 ZNF488 EPB41 DAZAP2 METTL21A GFPT1 NR5A2 CREBRF PDLIM4 NEBL ZNF618 SPOPL ATP9A CSE1L PTPN9 FOSB ADORA2B RORA CYB561D1 SZRD1 CAND1 FBXO21 SEC61A1 RERE PRKD1 MDM4 FAM53C SFPQ CTDSPL RAD54L2 HOXA9 ADAMTS10 CA10 NPTX1 KBTBD8 PAPSS2 SRL USP49 PHF20 HCN4 HAND2 BMPR2 ARRDC4 SLC25A16 UBE2E2 SLC30A7 C11orf87 CYP39A1 YPEL2 GPRIN2 ZNF608 GHR FAM184A HDAC4 ITPKC KCND3 LIN28B SLC29A4 EFR3A CCNT2 SATB2 ZC3H12C PDP2 DRP2 PRCP SNX18 CD2AP ORC5 OTULIN KDM7A CDYL2 SMAD5 AMD1 TBC1D13 SH3RF1 CACNA1A VEGFC LIN28A SLC35F3 WNK1 NCAN FUBP1 GPRIN3 TMED5 LDLR LRATD2 GPATCH2L SNAP25 ARID4B VCAN PPME1 EML1 DEPDC1B LSAMP SYNDIG1 P2RY2 CABP1 RPS6KA5 STAC TACC1 DAB2IP OTUD7A RAB24 DDX6 CHTF8 CCDC28B FAAP24 SGPP1 CCDC88C ARHGAP12 ZC3H12D PTPN5 MBD5 MATN3 SHH MAPK8IP3 SERBP1 SP1 TMEM123 SMARCA2 PDPN ACTA2 PSEN1 MTSS2 AKIRIN1 E2F7 FGF14 DIRAS1 DTX4 HYCC2 CCNY USP46 PPP1R9A UBR5 ADGRG6 ELOVL6 INSR RGS6 MAP3K4 IPMK RPN1 ZFHX3 GRIA1 CTDSP2 C1orf21 CCNJ PKIB SCN3B EYA4 FRYL LEP SCAI NRIP2 SGMS1 ERP44 DPY19L3 GREB1L ZZZ3 GATAD2A PRDM16 KSR1 RND3 NEUROD6 CDC6 POTEG ZNF827 PDE8B HTT CACNA2D3 ST8SIA4 MGAT1 NEURL1B REEP2 EGR3 SLC24A4 KCNN3 ROR1 ZBTB20 JAG1 PAPPA BRSK2 TXLNG ATP8A1 TSC1 TMBIM6 EIF5 SMAD2 SEC22A SRCIN1 CABLES1 CSF1 VAV3 RGS17 AMER2 MEPCE COL11A2 AMMECR1L WDTC1 UGT8 TBC1D4 GTF2A2 SREK1 PPIF ATP5MC3 SHE DDHD1 SLC16A1 DTNA NPAT GRM5 KLHDC8A RPGRIP1L SPTLC2 TCF4 PGP GPR75 GNG12 POU2F1 GOLGA6A LCOR PLAG1 NFIB RUFY3 PDE7B NEMP2 RETREG3 CLCN6 PEDS1-UBE2V1 NAIF1 CABLES2 DST PRR12 ABHD12B NCAM1 SLC6A1 PHC2 UBE2F PLXNC1 PRPF19 NAA50 THAP2 TNPO1 MYT1 CAPZA1 GSPT1 ZFP36L2 CCDC50 MARCHF5 NF1 KIAA1549 NOVA1 FOSL2 UBE2E3 SLC25A25 VANGL2 KBTBD11 LSM12 POU3F3 URGCP AK2 ATL3 PPM1E CRKL MAPRE2 TTC9 WASHC4 SEC24A CITED2 ZNF395 NAPEPLD LDLRAD3 CNTN2 TEAD1 AGFG1 ID3 DCP2 TYW1 RCAN2 MGAT4B SNX12 NEK6 RAPGEF2 NEURL4 KCNJ6 FBXW7 MSANTD3-TMEFF1 MYBL1 RAB15 SLC6A6 BRPF3 SOX7 GALNT7 SH2D3C PGAP1 TET1 EBF4 SH3BGRL2 TAS2R5 NALF1 PPP4C CDK18 ARFGEF1 INO80D CCN4 SRPK2 TLNRD1 SPRY3 RESF1 CNR1 FBLN5 NECTIN4 STK35 DDAH1 MAPK6 HMGB3 MSI2 TENT4A STK39 NCBP3 ZNF704 LASP1 PRICKLE1 H3-3B C1orf52 PHAF1 POU2F3 SOCS5 PPP4R2 KPNB1 RASGEF1B NRBF2 ABCB9 NBEAL1 RLIM ZNF800 TRAPPC8 DUSP18 HOXC6 CHRM2 MAP2K7 TNIK KCNAB1 ATP2B1 CPNE2 GOLGA6L10 CNOT6 PTGDR KCNMB4 KMT2C ECE1 KCNJ3 SUCO SP2 RIPOR2 FOXO4 GPATCH2 NABP1 LMTK2 FAM133B EN1 CLCN5 ZMAT3 PDE10A USP42 PFKM TMCC1 FXR2 FUT9 RIMS3 COLQ KITLG KCNK10 ZNF652 CEMIP MICAL2 MYH10 RAB11FIP1 ITGA8 ONECUT2 CASC3 PHF6 CCDC92 PDGFRA NIPBL NXT2 SRGAP2 BAHD1 RBPMS2 TRPV3 CDS1 SLC9A7 TBC1D9B YWHAB PLPPR5 RSBN1 BTG2 TGIF2 CDR2L LZTS3 NR2F6 SFMBT1 GGA2 FAM177A1 SMAP1 MAN2A2 MED13 UST GOLGA6L4 MAPK14 MKNK2 TMEM170A FLRT3 STIMATE BAG2 RAB27A EIF2B3 SCD SCAMP3 SOCS6 SLC5A3 ERMP1 MMD NIBAN1 MINPP1 TBC1D25 SLC39A13 PRMT8 ARID3A LHX1 SLITRK3 ZBTB14 UBE2N MED1 BRWD3 MEGF11 SYDE1 GSK3B KLF3 CDON UBE2V1 DTX1 E2F6 UBE2W PDS5B TEX2 GNA13 DDB1 RAI14 FOXN4 AXIN1 PTGR3 DUSP5 PIK3C2A PDE3A MSL1 GAD1 GOLM1 DOCK11 GXYLT1 STRN4 STK40 RNGTT CSRP2 FOXP4 ZFP36L1 DNAJC3 RYBP FAM193B IGLON5 SCYL3 SURF4 IGF1 TMEM266 SYNRG DCC CREB1 EHD3 MAP4K5 UAP1 LRRFIP1 AGO3 TMX1 IKZF1 WIPF2 COL26A1 TCIM CORO1C AFF3 NOL4 LIN7C GOLGA6D MTURN SAMD10 SMIM14 VCL SEM1 PPP1CC ZBTB34 KCTD16 STK38L ITGA5 MAP3K2 EFNB2 ATP11B ELOVL4 NEDD4 ADAM19 NXF1 APEX1 MXI1 MACROH2A1 MIER2 KPNA6 KMT2A SIRT1 SMAD9 UNKL RSPO3 DNAJC13 NETO2 MIPOL1 VANGL1 PDE3B PTCHD1 COLGALT2 PPARGC1A CADM1 SPRY2 KCNA6 SAR1A CCDC6 SV2A BCORL1 PDPK1 PLAGL2 PLCL2 ELL2 CBX5 MYOCD FBXL20 SFXN2 NRP2 CNOT1 MDN1 UBE2D1 CBFA2T3 PEG10 MIEF1 RPS6KB1 SKOR1 ACVR2A STAG1 ALDH1L2 DENND11 RUNX1 DDI2 EN2 CCDC120 FOXQ1 PLEKHH1 PTGER3 EDAR MBTD1 GDF11 MAPKAPK3 GOLGA8A RNF146 TTC39A ERC2 E2F3 MOB1B ANKFY1 PTBP2 DCAF7 CDH5 SIX1 MDGA1 GLRA2 NRARP GLTP GJA3 PRKX TSPAN14 POGZ FGD6 CDS2 COX7B GALNT3 FAM222B CISD2 JCHAIN FOXN3 PDE1B TMEM151B OAF OTX2 DCAF17 PANK1 SRSF9 RGPD6 TMEFF1 DYNLL2 SLIT2 YPEL3 TAF4 GPR135 BMI1 PDK3 PLEKHH2 ABL2 UBR1 LOX ABCA1 MAPK10 MEIS2 BICC1 BCL3 CNOT7 NR2F2 ELP6 CAPN7 NIPAL4 LBH TFEB ATXN10 RNF38 FBRSL1 GAB1 EHF DLG2 DLGAP3 HIP1 FADS1 TMEM170B SH3PXD2A TNRC18 MARCKS CEP135 ARID2 CTH FAM133A STAT1 DCX ELFN2 DNAAF9 H3-5 DROSHA PLEKHM1 LANCL3 C10orf53 G6PC3 LYSMD3 EDRF1 ZNF462 TMEM167A DCPH1 ST6GALNAC3 ABHD17B NPAS3 NUS1 RNF182 DLL4 HIPK3 GDF6 HYCC1 GAREM1 TRMT2A CRTC1 PDLIM2 APPBP2 CASP8 ING5 MOSMO NETO1 MN1 ZNF24 TLK2 TUB ADD2 NEO1 ATXN3 NAA15 PTPRT EEIG1 TRIM23 WDR7 IGSF3 LYPD3 CCNG1 TIAL1 GRIN2B IFFO2 CACYBP B3GNT7 SOS1 COL21A1 MTDH TFDP2 SEMA7A NDST1 SLC8A1 SS18L1 BAZ2B NPTXR HEG1 SASH1 KCMF1 OSER1 PCGF3 RORB CCT3 TCEANC2 GRIN2D RAB39B VWC2L MTMR4 ARHGAP21 WDFY2 SAYSD1 PDIA5 ARL8B UNC80 TERF2 TXNIP VPS4B ZCCHC24 KIAA0232 PIK3CA SP4 TTC28 ADAM10 SLC16A10 ZNF280C NFIA TMTC2 FAM78A NHS PAIP2B SPTBN1 AGRN NT5C1A KIAA1549L POTEM GORASP1 POFUT1 NGFR PLCE1 NEK2 CLP1 ZC3H12B DCP1A NFASC FRMD4A PNISR RAP1B KCNA4 KCNA1 CDIP1 TOX4 KLF4 ILDR2 ZNF185 MAFG TGFBR2 SOX11 WBP1L TANC2 DGKE RNF141 CLSTN2 TMEM64 UBN2 ARMC8 PCNX1 RBM15B POGLUT1 RAD51D TAL1 NDUFS4 MAGI3 STIM2 FBLN2 HLX FEM1B

Column: 41467_2018_3681_MOESM6_ESM.xlsx-miR-128_Arpp21_targets-Supplementary_Data_3_Intersection_of_Arpp21_iCLIP_targets_and_predicted_miR-128_target_mRNAs
Caption: Other enriched KEGG terms with known links to miR-128 function were transforming growth factor-β (TGF-β)**3**  Supplementary Data 3(XLSX 14 kb)
Genes (256): SLC7A11 MBTD1 MTMR4 CCT3 ZC3H12C PEG10 EDEM3 SAR1A TMED5 SCAI TGIF2 HIPK3 ZFP36L2 LIFR SZRD1 NF1 POFUT1 GOLM1 AFF4 SGPP1 ZNF462 FAM53C KPNA6 ARRDC4 DDI2 ATP2B1 GPD2 TAOK1 ID3 CHTF8 MTDH MED13 APPBP2 NFAT5 TNPO1 GATA6 CBFB MAPK1 WEE1 EN2 SETD7 DPY19L3 WNK1 RUNX1 XPR1 BMPR2 AXIN1 CPD TPD52L2 EPB41L2 IPO7 ARF3 PAIP2 CKAP4 LCOR CTDSPL2 SMAD5 LIN7C SMG1 POU2F1 CASC3 VGLL3 MOB1B ZNF800 SCD NEK6 BRWD3 CNOT6 HOXA10 EIF5 KCNJ3 E2F3 PPP4C USP46 LMNB1 STK35 KPNA5 NUP210 NAA15 CREB1 GATAD2A STK38L OSBPL10 EFNB2 MED14 PEDS1 NEO1 SATB2 CPEB4 RAB11FIP1 HYCC1 TNRC6B PTPN9 IPMK CSE1L KPNB1 SURF4 DCP2 GPATCH2 TMEM64 ADAM10 ERMP1 UBE2E2 AGPAT3 HOXA9 SPG21 DCUN1D4 PDS5B FBXO21 NETO2 PPIG AGO3 LAPTM4B KIF3A E2F7 CBX5 AGFG1 NFIB ATL3 SLC5A3 TGFBR1 DCUN1D1 FURIN RPS6KA5 TMEM170B NR1D2 ATXN3 SLC16A1 PGAP1 ZNF280C MMD AMMECR1L CRKL RO60 PHF6 SAYSD1 TMEM123 AMD1 SPTLC2 GXYLT1 EPB41 SLK MACROH2A1 CAND1 GSPT1 WDTC1 FZD3 RORA ELAVL2 BRPF3 SPOPL FBXO30 SMAD2 SREK1 GPAM MED12L VPS4B MBOAT2 CPEB3 CCDC50 FUBP1 PPIF ZBTB34 SBNO1 MED13L SNX12 TBC1D4 ZFHX3 EBF3 MANEAL SP1 CADM1 RNF38 CORO1C FEM1B TRABD PITHD1 GSK3B HNRNPF UPF1 SLC30A7 TCF4 AGRN ATP9A PELI2 ZNF652 H3-3B UBN2 SERBP1 QKI NAA50 MAPK14 SMURF2 STK24 IKZF5 CCNY LPCAT1 UGT8 PPP1CC MIER3 SFPQ AK2 HOXA13 TMEM170A TGFBR3 SRSF1 GNS SEC24A SUCO GNG12 PNISR TMEM167A DYNLL2 RLIM FUBP3 PARD6B ZNF24 MDN1 SUZ12 TMEM248 UGCG HDAC4 GFPT1 PTGFRN TMX1 POGZ NPEPPS DDX6 SEC61A1 UBE2W NPTX1 PTBP2 UBE2K TGOLN2 MAPRE2 ENAH CNOT7 UBE2N YWHAB ZMAT3 DAZAP2 SHOC2 PPP4R2 NFIA GRB2 SLIT2 SLC39A10 CAPZA1 DCBLD2 BBX MSI2 ATP11B MAP3K2 TMBIM6 SH3BGRL2 RETREG3

Column: 41467_2018_3681_MOESM4_ESM.xlsx-Arpp21_iCLIP_TREx_transcriptome-Unnamed_1
Caption: Encyclopedia of Genes and Genome (KEGG) pathway analyses to deduce functional information from the ARPP2**1**  Supplementary Data 1(XLSX 446 kb)
Genes (1906): AKT2 PPM1F DDOST SLC38A2 DEK CRKL HP1BP3 ARPC5 PDXK FBXO28 GSR PABPC1 MIGA1 TRPS1 HELLS LPGAT1 TMEM106B BRWD3 ALYREF MCM2 UBP1 RIF1 ZC3H4 FOXJ3 GPI RPA2 NBN PTGES3 ZNF519 AGO1 ZBTB33 TMEM50B VAV2 CDIPT SYDE2 PPIA USP14 SERP1 ACLY HOMER1 RACK1 SYNCRIP RBM7 ANKUB1 STK38L NEK9 GABPA ARF3 ZNF85 HOOK3 ZMYND19 RORA DENND6A TOMM22 EIF1AD TSC22D3 REST PCBP1 TSC22D2 PHF2 PGAM5 RB1 METAP2 ATP6AP2 AXIN1 RRN3 SLK PBDC1 CLIC4 ACTR1A TSPYL1 LAMP1 DICER1 TRUB1 PRKACB WDTC1 ATP5MJ SMARCD1 FZD3 SRRM2 IMPA1 GOPC RRP1B RHOBTB3 ARRDC4 TMEM123 METTL16 ZNF772 NOL9 TP53INP1 SMCHD1 SZRD1 MFAP3 EFNA5 GRAMD1A MTMR1 SIGMAR1 ELOB SESN3 CKS2 BCL11B PTPA ITPR3 SELENOF RNF122 CD59 KDELR2 TLE3 ZNF678 ARF4 C9orf78 GDI2 CCDC50 TRA2B LBR GPR180 MAGT1 LSM14A UBQLN1 MYH9 ZNF677 DYNLL2 SP3 CSNK2A2 CPEB2 NETO2 KIF11 PPM1A CDC73 HIPK3 PRKAR1A RAP2A CHEK1 SRRM1 CLDN12 KANSL1L PRPS2 TFCP2L1 UBE2E1 CEBPG MANEAL ZNF273 GATD3 UBE2N SUN2 GLO1 APH1A SLFN11 NCDN CCDC86 SLC1A5 PTCH1 NEK6 TXNDC5 DDX42 CNOT6 SLC44A1 STARD3NL REEP3 DYNC1LI2 ELK4 RAB5B PITHD1 DCBLD2 DMAC2 TOR1AIP1 SDCBP DCTPP1 HOXD13 MMGT1 ATP5F1B SRCAP PSMD8 UGCG PSAP PSMD12 TMEM97 CHSY1 COL19A1 TP53RK RDH10 MPRIP DARS2 ASF1B OSBP DCUN1D5 RFC3 SEC24A IPMK NHLRC2 PPA2 TTC5 ATP1A1 ADI1 ENAH NUCKS1 RAB11FIP1 PRRC2C NKIRAS2 TMEM268 CMPK1 FAM76B FAM8A1 SNRPB YARS1 SLC30A1 CPSF2 QTRT2 DDX3X ELAVL1 CCT2 RHBDD2 SYNGR2 ILF3 CKB CTSD DUSP6 C2orf42 YWHAB CNOT6L MAK16 GPBP1L1 CD2BP2 SLF2 RPRD1A SLC5A3 UBA2 NSF INO80E PDRG1 AP3D1 MDN1 ATP6V0C NUDCD2 CAMTA1 LDHB EXOC5 POC1B CTDSPL2 SFT2D2 PRKAA1 GOLGA3 MCL1 ATXN7 UBN2 ZNF283 PTPDC1 UBE2D3 AP1S2 LIFR ZC3H11A TNFRSF10B ZBTB44 UBXN4 CCND1 GXYLT1 PAK2 SLC2A4RG TRAPPC2 EPB41 SENP1 ZNF483 ATL2 MPI YIPF5 PTDSS1 LRRC58 ARF5 CSE1L ZNF747 PGRMC1 DDIT4 SCAMP1 BCL10 CPSF4 ADISSP GINS3 ARMC6 SDC4 TMEM192 ATP11C ALDH1B1 ATP6V1B2 TIMM17B YWHAZ DMKN CDK2AP1 RTN4 BIRC5 XPR1 ASB3 MYO6 ALDH1A2 AIRIM KCNJ3 SUZ12 JAGN1 MOB1A MRPS12 RUNX1 ZXDB OCRL MAZ TSLIG3A VPS4B THUMPD1 DCP2 ST13 UGT8 SQSTM1 GUCD1 USP31 PPP2CA CMTM6 UBE2I WDR82 THRAP3 HOXB2 U2AF2 TMEM164 FAM53C MMD MYC TMEM41B KPNA4 CPD TGFBR1 ZNF609 CAPZA2 DCUN1D1 RNF114 IER2 ZNF577 G3BP1 HDIP1 DMD DIABLO SMAD2 CCND2 OSBPL10 ADAMTS1 CORO1C SMARCB1 KCTD12 NAB1 PAICS C3orf52 DDX21 STK24 IFT70A RAB8A PEDS1 ITGAV MED28 PAFAH1B2 BLCAP TMED7 PMAIP1 KIF23 HMGN4 RBPJ CNIH1 RSL1D1 SMNDC1 DPY19L1 PPP6C DNAJC10 H1-10 GOLPH3 UNG PHF6 RIMKLB NUDT19 POLR2E SUDS3 NFXL1 KDM6A XRN1 PCMTD2 TBC1D24 HNRNPUL1 RCC1 RPS6KA5 PDS5B BRWD1 MAP2K3 RBFOX2 MAPK8IP2 DKC1 CBFB FBXO21 SF1 PSMD11 ZFAND3 PRPF38B FBXO31 CDC42SE2 TENT4B CAPRIN1 RPN2 ASB7 DAZAP2 MRTO4 POLR2D FUBP3 MED13L PTPN11 SPC24 MTPN MBTPS2 KBTBD6 CLUH FSTL1 MBOAT2 CCNY FBXO5 SLC7A1 PRKAA2 APPBP2 UBE2E2 RPL23 AIM2 OTUD1 LAMP2 BRI3BP SYT9 OTUD6B ADNP CERT1 MKRN2 ZNF227 PSMB4 BRPF3 CD47 MED10 HS2ST1 MAPK1 ABHD17C NME4 GATD1 CWF19L2 POLDIP3 PCBP2 GMFB SETD5 SOD2 MZT1 SERINC1 JMJD4 ZNF551 SPG21 RRP15 TMEM109 ZDHHC2 CUL4A TOMM5 TOMM6 CCT3 ESYT1 MARVELD2 HMGN2 CSDE1 ZNF281 RBM3 HNRNPA2B1 MGST1 CFAP97 UBE2B MRTFA CDC50A AHCYL1 SERTAD4 SMG1 DDX17 PPM1B MOAP1 GOLM1 SLC4A7 PPIL4 NME3 SRSF1 MAD2L1 PDIA4 TJP1 MDFIC BMP7 LMAN1 PABIR2 NEK7 GDAP2 NFYC EIF5A SMIM13 EXOC8 TMEM263 GPX4 GSK3B BMPR2 CELF2 SLC71A2 ANKRD52 MRPL34 GPAM LZIC SLC23A2 MEAF6 TMEM38B DIAPH1 SLC30A6 TUFM POFUT1 TMCO1 ETNK1 RAB8B TNKS PEX19 SND1 ZMAT3 AP1M1 WDR44 PCNX1 TRAP1 SPOPL PHTF2 GPR107 WDR5 GLB1 PRMT6 CCDC117 SLC39A1 OGFRL1 RELL1 RFX7 LRRC59 NR1D2 ZNF24 CRIPT CFL2 HEATR1 SLC16A1 ELMOD2 HNRNPF UPF1 PPP1R14C MTF2 NAP1L4 CREBZF ZIC2 IP6K1 PPP2R1B BARD1 SEC61A1 COL25A1 NAPB RNF38 MED21 SF3A1 CASC3 PM20D2 TMA16 PTBP2 ZNF460 RNASEK SNAP29 MAPK14 PEX5 PTMS MFGE8 AGRN PRKAB1 ERI1 VIM GIGYF2 XPO1 B4GALT6 PACRGL ING4 FLVCR1 PDZD8 GAN RCN1 PSMA1 CD164 HDGF NUDT21 ATP1B1 GNL3L UGDH NARS1 TP53 LRRC8B FEM1B CYTH2 ACSL3 CPNE3 RAD54B CFL1 AKAP11 TLE5 MACIR SNRNP27 CHTF8 WDFY1 HMGA1 ARL6IP1 NUP155 CIAO2A EEA1 UBE2M BSDC1 PGAP1 CDH2 SCARB2 ODF2 NET1 CD151 LPCAT2 ZBTB21 C21orf91 NPLOC4 TM9SF4 NFAT5 HNRNPR MRFAP1 INSIG1 DCAF8 SRPK1 SCYL2 KPNA6 EAF1 SUN1 ADAM10 TMED2 QSER1 GOLGA7 ESCO2 TBCEL NDC1 ZDHHC21 UBE2A ZNF550 HOXA10 GFPT1 SERINC3 NCBP2 FOXRED2 FAM168B STAU1 ARLN FURIN PIM3 ENSA GLS CD276 POU2F1 ARGLU1 ATL3 TNRC6B CBX3 NUDT16L1 ELAVL2 PSMC3IP SFXN1 MED14 EIF4G2 EEF2 PELO ZNF507 XRN2 PTPN9 SF3B5 COX8A SETD7 ZNF800 ABHD2 SPRED1 TFRC RCOR1 MTHFD2 DHCR7 CA8 SEPTIN11 RALY CIRBP UBE2G1 ZBTB10 NFE2L1 MAPRE1 STK35 GLUL SGPL1 MRPL19 LAPTM4A TFAM PPP1R15B BNIP2 RAD23B DESI1 SREBF2 LEF1 KIF18B JPT1 PTGFRN JADE3 GET4 UBR7 HOMER2 G2E3 ZNF714 ZNF280C POGZ ENO1 ATAD1 POLR2M COPS2 HDAC3 PPIB RAB5C SUGT1 EIF3B GSPT1 COPZ1 HDAC2 RAB2A HMGB2 CMTR1 CAPZA1 ARPC4 DUSP19 OSBPL8 CREG1 NPTN MCM3 TSNAX ACTMAP KPNB1 TMEM161B MRPS2 DPY19L3 ZNRF2 RAP2B CALU ELOVL7 BTF3L4 RHOA NID1 WDR26 ZNF529 FOXP1 ATP2B1 NUCLEOLIN CDC42 DYRK1A OGT SKP1 JUND MTR PPIF MACROH2A1 EIF2S3 SPAST DAG1 PIGM SNX12 LETMD1 FAM169A SPECC1L ERO1B PPP4R3A CDC34 HNRNPD SH3BGRL2 BSG HELZ FZD6 SRPRB COX15 CAND1 CDCA8 SPC25 AP1G1 MARCHF6 TYMS GPD2 NAPG ZNF326 EDEM1 CGGBP1 TMEM50A DCTN4 CAMSAP2 DNMBP IPO8 VDAC3 KLHL11 UCK1 TMPO DCK SMARCD2 SLC6A15 PRC1 ADSS2 MRPL28 MRPL12 ACTG1 TRMT10A GRINA ABCB10 B4GALT1 FBXO25 CYB5B SCAI TMEM33 FAT1 CHERP CHRAC1 PHIP NSD2 RFX5 OTULIN HOXA13 KPNA5 ZIC5 FMC1-LUC7L2 TGOLN2 SLC25A11 POGLUT3 KLHL21 PA2G4 ZBTB6 STK26 BRD4 VPS13C LMO4 TTLL12 PRKCSH TBL1XR1 RO60 PYGB SREK1IP1 DDX5 CLCN7 DNAJB6 DCTD SOAT1 PAPOLA ZNF100 AP1AR PGRMC2 SATB2 GRB2 FMR1 LRRC47 CDK9 OSTM1 TRIR ZNF146 SLC26A3 HNRNPA0 MDH2 KHSRP USP37 GTF3C1 PFN2 FBXO30 SGO1 SLC7A2 RAB18 RRM1 TAGLN2 FSD1L BUB3 MAPK1IP1L PTP4A2 NDFIP2 PPP4C ETS2 ZC3H13 TRIM35 ETFA TSGA10 EIF4EBP2 LEMD3 ZNF780A SEH1L DDX6 C6orf89 CDK1 TRAFD1 CELF1 FKBP5 AHCY MBTD1 TOMM20 SBNO1 HPRT1 ARF6 WEE1 POLR2C ELAC2 NF1 USP9X TES IPO7 SLC12A2 GAS1 ARL6IP6 ATAD2B SLC35F5 LAMC1 TXLNA GTF3C4 LIMD1 PHF10 GRB10 NT5DC3 ELOVL1 C4orf46 LIN7C TTC33 BTBD7 CBX6 RIT1 HIBADH MBNL1 ZNF148 HSPA4 PPP6R3 CEP85 MRPS27 ETV5 CSTB KIF3A STX7 DCUN1D4 PRPS1 ZNF462 SREK1 RMND5A C1orf122 ZBTB34 NDRG1 SDE2 CALM3 SCAMP2 SOX4 NPEPPS STT3B DPAGT1 ADIPOR1 AGO3 LTAP1 ZMPSTE24 SPINT2 RNF152 YOD1 ELK1 HNRNPL GART FAF2 NEK4 TM9SF3 AP2B1 NUDCD3 GLOD4 CTNNB1 IDH3A XTBD1 DNAJA3 TMEM248 NFIA PDXDC1 DEGS1 ATXN3 RAB14 IFT54 ZDHHC9 B3GNT5 PRDX3 VPS25 SLC39A10 SETD1B PIN1 CALM1 EIF1AX SPAG9 MBNL2 ZNF703 DDX56 WDR43 RPL22 PIAS2 TWSG1 CRK SNX3 PPP1CC TAF9B GNG12 EIF4A1 ERCC6 XIAP ATP6V1G1 ZNF292 PTCH2 GRPEL1 TMED7-TICAM2 NPTX1 PDIA6 GYS1 CMTM4 CTTN RBBP4 YY1 C1QBP COQ8A SMARCC1 LCOR HDAC4 TNPO1 MAP3K7 SAR1A RC3H2 FUBP1 FGF5 EBF3 ARL1 SRSF11 TMPPE CERS2 AAGAB CEP44 UBE2G2 MAP3K2 RHOB SSH2 DHCR24 ZNF607 RPL30 H4C8 CDV3 CDC37 TMEM170B TXNRD1 RASEF RBBP5 BPNT2 SUB1 TAOK1 EDEM3 PLS3 PTPRG CDC27 WAPL CTPS1 GOT2 PTPN14 JAM3 GCFC2 PABPC4L TMEM201 B4GALT5 ABCC4 KICS2 SEC11A EIF6 SHPRH CNN2 HNRNPA3 ENY2 MATR3 MYDGF YBX3 GANAB SRFBP1 LCLAT1 STX16 CEP97 PVR SGMS2 CAPZB TMED4 TMED5 H2AZ2 TPT1 FGFR1OP2 PPP3R1 NXPE3 NOTCH2 ACSL4 MTPAP NAA50 ZBTB18 GNB1 LEPROTL1 SEC23A CLN6 SLC60A2 CDC23 LAPTM4B ACBD3 MTDH CREB3L2 CBX5 PEG10 PTPN1 TRIP12 UBN1 RAN MCM9 VHL TM9SF2 PBRM1 SLC7A11 PTP4A1 ERMP1 AEN PEA15 HNRNPU ATP13A3 CREB1 ANXA5 YRDC HIF1A ACTR2 MAX SLC29A1 SNAPIN NOLC1 KDM7A DNAJB14 M6PR NR3C1 TRAM1 SMC1A ZNF644 ICMT TRA2A ZNF726 PNISR TRIM33 FOXC1 MAP3K15 ID3 ARHGDIA ZKSCAN8 FAM91A1 AFF4 AZIN1 CDCA4 TULP4 SLC2A1 KATNAL1 LMNB1 CHIC2 ZNF736 ERH CD81 GALNT4 MTMR4 DCTN5 SLIT2 ZNF805 FADS2 SMAD4 UBE2Z FBXW11 CCT7 CACUL1 IGF2R APLP2 LARP1 ITM2C DPY19L4 PPP2R2A EVI5 TLE1 UBA52 FAM217B HNRNPK MRPL42 POMK NFYA CENPV NRAS AGFG1 BEX3 MTCH1 DLD OBI1 TIMM13 HOXB9 ASPH AHSA1 EZR PFN1 BAZ2A CASP2 ZNF664 CPNE8 PCBD1 CPOX ID4 TUBA1B MPZL3 VMA21 LMBR1 KLHL15 TMEM106C LPCAT1 GOLIM4 GK5 UBE3C TMEM129 CDK2 LRIG2 CHLSN MSMO1 C1orf35 SERBP1 HNRNPC E2F7 SFPQ SEMA4D FOXK1 TRABD ANGEL2 MCM4 NUP153 BAZ1B STAT3 EN2 MTAP GCLM CREBBP MOB1B SLC19A2 VAMP3 AK2 NUDT3 COPS7A HIPK1 PDCD6IP MYL6 CCNG2 PRP4K TTC39B MRPS35 MBD3 ZSCAN18 NUBP2 ALDH18A1 AVL9 ARHGAP5 PARP1 GPM6B ANP32E PRICKLE4 PTBP1 CPSF6 PSMC4 MDM2 GPR63 NAT9 EDIL3 PDCL HNRNPAB ZNF652 CSNK1A1 SLC35E1 RPRD1B TGIF2 LGR5 SLC11A2 SPTLC2 SUCO SIKE1 USP7 RAVER1 CCNF TRIM65 HACD3 SLC7A5 IER3IP1 TMEM170A KPNA1 SEPTIN10 PTTG1IP EPB41L2 KMT2D RC3H1 LMBRD2 KDELR1 SH3GLB2 CDK4 LMNB2 MRPS10 RLIM RPS16 BBS2 AMMECR1L AMFR ECHS1 SLAIN1 LARP4 SLC39A9 LONRF2 BABAM1 PYGO2 POLE3 PELI2 SKIL SPCS3 VMP1 ADAR DGKH EPHA7 PDCD4 OCLN UBE2K CSK CPEB4 PLA2G12A NUFIP2 FAM117B SEC62 CHD1 LATS1 SCML1 HOXB7 SPIN1 CALR KRAS HSBP1 PURB TMED10 NAA15 NDFIP1 ZNF681 EMC1 OAZ1 CSNK2A1 ZC3H10 BET1 NDC80 UTP11 MIDN RYK UBFD1 BCOR ZNF770 MMS22L SLC25A24 NUP62 TMEM209 NEO1 IMPACT UHMK1 ZNF264 PBX1 PPP2R1A TBC1D4 ZNF91 SH3GL1 PPP1CB G3BP2 YIPF6 GNS GLCE LSM4 RBM28 CPSF7 NUP43 MPZL1 CYREN IGF2BP1 PRRC1 PLEKHA3 USP33 PFDN1 RDX SELENON EIF4G1 TGFBR3 TMOD3 MICOS10-NBL1 GMCL1 TMED9 PSMA4 SAMTOR STX2 TMEM59 ATP9A CSNK1D MORN1 PPIL1 VAPA LLGL1 FBN2 PREPL VPS36 ZNF516 YKT6 MON2 STRAP BLOC1S6 FBL RANGAP1 DPY19L2 MED29 TPD52L2 PLOD1 STIP1 TIA1 MTA2 ZNF451 SAE1 FAM135A RCC2 PHF14 RTN3 ZNF543 SAMD8 CACNA2D1 NONO PKN2 AMMECR1 SPEN PPP1R12A SPPL3 OGA TOP2A XPO4 CUL5 AKAP8 XPO5 RASSF3 ATXN7L3B SLC38A1 ELOVL5 PSAT1 ARK2N SMAD5 GSE1 ANP32A PARD6B PRRG1 AMD1 HYCC1 ATP2C1 PLEKHA1 INTS6 LGALS3BP ADIPOR2 YTHDF3 ZBTB41 VPS26A CHMP1A CD109 UBE2W TMX3 CAPNS1 HSP90B1 PSME3 DBNL FNDC3A PRKAB2 CDK6 CCDC47 SSR3 RUSF1 ZNF106 TSR2 KIF5B RNPS1 ZNHIT6 C6orf62 ITM2B OAZ2 ATP6V0B INTU HCFC1 ENPP1 MED6 BRD3 COQ7 HELB ABCE1 ARPP19 IREB2 AGPAT3 NCLN NEMP1 PRNP CYRIB ORMDL3 TRPC1 SLC39A14 TXNDC12 SAR1B VPS37A DLX2 MYBBP1A AEBP2 LPCAT3 CHCHD3 VCP ARFRP1 SKI CTDSP1 RBM12B PRDX6 PSMB2 TMEM64 ZFP36L2 AP3M1 ADD1 PTBP3 GATA6 LITAF NFIB ZWINT TUBGCP3 SLC35G1 LPIN1 DSG2 ZFHX3 SLC25A30 PUS7L TMEM9 EI24 STOML2 GINS1 TGIF2-RAB5IF POLR3K FSBP UFM1 YME1L1 CDK17 KLHDC3 TMEM167B AASDHPPT BBS10 CNBP MYEF2 TK1 VEZT RPF2 TMEM65 MKLN1 ELOA CDHR5 PCNA APP H3-3B NDUFAB1 COLGALT1 JUN BBX C5orf24 CDKN2A HBS1L LUC7L2 DPYSL2 FKBP4 PRELID3B FAM199X KDM5A CADM1 PHB2 CNOT9 TSPAN31 ARRB2 PRKDC STT3A GTF2A1 RPL13 EIF5 ERBIN MACF1 AP3M2 FRS2 CNOT7 LRP12 HMGA2 BCAT2 SCML2 DTYMK WNK1 HES6 ARPC4-TTLL3 RNF40 RAE1 GRPEL2 SRSF6 WDR83OS KIF2A SLC35D1 ZNF699 SACS SP1 ARL5B SCD NFATC2IP BCL7A PITPNA PAK4 CANX ZFP91 NAP1L1 EFNB2 UCHL5 RAB7A MARCKSL1 SOCS4 SUPT16H DAZAP1 E2F3 PUM1 MIER1 TM2D3 PAFAH1B1 VGLL3 CDC5L SHMT2 ACVR2B USP46 CCSAP TSPAN3 BCL11A SRSF2 CASK ATXN2L AKIRIN2 CHD4 IRAK1 DCUN1D3 KLHL24 RAB6A WDR77 CIP2A ARHGAP19 CSNK1E FBXO3 P4HB BLMH IRF2BP2 DOLPP1 DESI2 ATF2 CRNKL1 ARF1 TMUB2 PRKACA KDM3B ILRUN SMARCA5 PRDX1 CDC25A HMG20A CLCC1 UCHL1 TMBIM6 CKAP5 UBE2V2 CKAP4 MAP1B CLPTM1 RAB5IF ALKBH5 ORC6 IPO5 MIER3 TMEM245 QKI ANKRD10 RANBP1 MAP2K1 TMEM167A PTPRS CCNT1 TMEM182 SPIN4 HSP90AA1 YWHAG RFWD3 TMX1 DERL2 STYX FHIP2A NUP210 SSR2 USP22 TMEM181 PPIG ATP2A2 STMN1 CALM2 MED13 MRPS16 STAG2 CAMK2D RNF41 TFDP1 NAPA KLHL28 WWOX C5orf15 RBMX SAMD4B STC2 DR1 RCHY1 FRRS1 DYNLL1 NFYB CASD1 MRPL49 EML4 GABARAPL2 GNAS HMGCR MORF4L1 ARCN1 PUM3 BAG4 CS YAP1 PAPOLG ATP11B WAC SKA2 MAP4 STARD7 PCGF6 GNAQ SELENOI ZFR CEPT1 SURF4 UNC119B ZNF649 TMEM165 IKZF5 ACADM UTP15 MSI2 HNRNPH1 MKI67 HRK TNKS2 SGPP1 RCN2 GTPBP4 PAIP2 FBXL17 ARID1A PHF23 H4C11 GATAD2B ARIH1 H2AX YWHAE RNF2 EIF4EBP1 RBM14 AAMP RAB21 RALGPS2 SMURF2 U2SURP KHDRBS1 EXOSC6 B2M SYPL1 N4BP2L2 WRNIP1 PPP1R3B WDR36 HOXA9 ERO1A HM13 CHRNA7 LRPAP1 UBA6 PANK3 BNIP3L MELK RBM15 SNAP23 FAR1 GRWD1 CKAP2 TMTC3 CD46 DDI2 TNPO2 GOLT1B PDS5A AFDN ACTB TFAP4 ATP6AP1 KLHL8 CCDC122 MAT2B ABI2 RAB11A POC1B-GALNT4 PAN3 SLC25A36 ATG12 GID8 RPL15 ATXN1 GPATCH2 HYOU1 CTSB SAYSD1 SHOC2 GTF2H3 ZNF850 DHX15 FAM241A PDLIM5 SMG7 WARS1 RETREG3 RNF138 MLF2 UBE2L3 SLC25A10 PDGFA RBM12 PAWR UVSSA ZNF45 ERCC8 CPNE1 ZNF706 XRCC5 DENR GALNT1 ACOT9 EIF3E WDR48 GNA11 BCAT1 SESN2 MAP3K1 NRP1 GATAD2A NUP58 SMARCE1 RAB1B SSR1 HUS1 NCKAP1 PUM2 BTG1 C1orf198 STARD4 CHTOP MAPRE2 ACTN4 DOCK4 LSM5 RAPGEF6 TOR1AIP2 SNX17 JTB LNPEP WWTR1 MCFD2 MED12L H2BC12 ATP6V0A2 TCF4 MIMS1 SLC30A7 NAA30 ZNF711 SGTA RRM2 ZDBF2 MLEC ZNF518B KCTD5 XPO7 HNRNPM ZNF217 CLTC PPP4R2 RNF187 MTX3 DHX33 CHMP1B CNNM3 RAB10 CPEB3 SNRNP40 MGAT4A RAP2C UBAC2 ZC3H12C RBM27 VBP1
